Source: Rummagene, which extracts columns of genes from supplementary tables. Genes are given as human symbols even where the study used another organism, and not in the table's order.

Genes (5): ARSA GJB2 MMACHC MMUT SLC45A2
Column: 12920_2024_Article_1989.nxml-Table_4-Disease_gene

Genes (37): ABCG5 ABCG8 ACADS ACADVL ALPL AMT ARSA ASS1 ATP7B BTD CFTR CPLANE1 CTNS DYSF ETFDH EVC2 FANCG GAA GALC GALT GJB2 HBB HMGCS2 MCCC1 MMACHC MMUT NPHP3 OCA2 PAH PCCA PRF1 SLC22A5 SLC45A2 SMN1 TMEM67 TYR WFS1
Column: 12920_2024_Article_1989.nxml-Table_5-Disease_gene

Paper: PMC11331604
